Paper: PMC9560944
Gene lists read by software from the paper's tables and supplementary files (Rummagene). Names were converted to human gene symbols, whatever the organism studied; row order is not kept.

Column: 424_2022_2745_MOESM1_ESM.docx-0-Gene_symbol
Caption: The characteristics of horses in the exercise session are outlined in Supplementary Table **3**  Supplementary file1 (DOCX 22 KB)
Genes (5): ACD, POT1, TERF1, TERT, TINF2
